Gene lists read by software from the paper's tables and supplementary files (Rummagene). Names were converted to human gene symbols, whatever the organism studied; row order is not kept.

Genes (17): INSR, IRS2, BRCA2, EGFR, CDK2, IL21R, PDGFRB, SKP2, INSRR, VEGFD, CCNA2, VEGFA, MET, PDGFRA, FGF7, CBLC, JAK1
Column: 1756-0381-6-17-S6.docx-0-Gene
Caption: summarized in Table 2 and Additional file 5. We reviewed modules 301, 144, and 7**6**  Additional file 6Key genes described in BC, HCC and CCA modules  Click here for file

Genes (14): IGFBP7, CDC7, DBF4, RPS6KA2, SH3BP5, RIPK2, ORC5, CDC6, IDE, JUNB, PTPRR, RPS6KA6, IGF1, FOSL1
Column: 1756-0381-6-17-S6.docx-1-Gene
Caption: summarized in Table 2 and Additional file 5. We reviewed modules 301, 144, and 7**6**  Additional file 6Key genes described in BC, HCC and CCA modules  Click here for file

Genes (15): RUNX1, CDK1, CDC25C, WEE1, BRSK1, CEBPB, SPIB, CDC25A, CDC25B, RAP1GAP, SPI1, IRF4, FOXM1, PBK, HMGA2
Column: 1756-0381-6-17-S6.docx-2-Gene
Caption: summarized in Table 2 and Additional file 5. We reviewed modules 301, 144, and 7**6**  Additional file 6Key genes described in BC, HCC and CCA modules  Click here for file

Paper: PMC4015830
